Gene lists read by software from the paper's tables and supplementary files (Rummagene). Names were converted to human gene symbols, whatever the organism studied; row order is not kept.

Genes (16): HSPA1B, HNRNPM, THOC1, HNRNPU, FUS, DHX15, HNRNPK, HSPA8, ACIN1, LOC102724594, TMEM231, HSPA2, RBM22, HSPA1L, TRA2A, SNRPD2
Column: fonc-11-748698.nxml--Gene
Caption: Table 3 . Sixteen proteins of the spliceosome were detected with MG modification ( **Table 4**)  Spliceosome proteins detected with MG-H1 modification in HEK293 cells treated with methylglyoxal in vitroACIN1DHX15FUSHNRNPKHNRNPMHNRNPUHSPA1BHSPA1LHSPA2HSPA8RBM22SNRPD2THOC1TMEM231TRA2AU2AF1L5

Paper: PMC8591171
